Gene lists read by software from the paper's tables and supplementary files (Rummagene). Names were converted to human gene symbols, whatever the organism studied; row order is not kept.

Genes (8): AR, BLOC1S3, BRCA1, EGFR, ERBB2, KRT14, KRT5, VIM
Column: 12885_2025_Article_13832.nxml-Table_1-Antibody

Paper: PMC11905517
